Paper: PMC5516853 (part 9 of 9)
Gene lists read by software from the paper's tables and supplementary files (Rummagene). Names were converted to human gene symbols, whatever the organism studied; row order is not kept.

Column: npjsba20161-s5.xls-Sheet1-Unnamed_23
Caption: S2; for all others please see the Supplementary Material (Supplementary Tables S1, S3 and **S4**)  Click here for additional data file
Genes (708): A1CF A2M ABAT ABCG2 ACKR3 ACTA1 ADGRB3 ADGRG1 ADH1A ADM ADORA2B AHNAK AHSP AK4 AKAP9 AKR1C1 AKR1C2 AKT3 ALAS2 ALB ALDH1A1 ALDH5A1 ALDOB ALPL AMBP AMIGO2 AMPH ANGPTL3 ANK2 ANKRD36B ANOS1 ANXA1 ANXA3 AP1M2 APLNR APLP1 APOA4 APOB APOE APOH APOLD1 APOM APPBP2 AQP1 AQP3 ARG1 ARG2 ARHGAP45 ARHGDIA ARHGEF40 ARL4C ARNT2 ASCL1 ASGR1 ATF3 ATP1A2 ATP1A3 ATP7B ATP8A1 ATRX ATXN1 B3GALNT1 B3GNT2 B4GALT4 BACH2 BAMBI BAZ1A BCHE BCKDHB BCL11A BCL11B BHLHE40 BHLHE41 BLVRB BMP2 BNIP3 BPGM BST2 C14orf132 C3orf52 CA2 CA3 CA4 CALCB CALM1 CALR CAPG CAPN6 CASQ2 CCKBR CCN1 CD1D CD2AP CD302 CD36 CD44 CD55 CD9 CDC42EP3 CDH1 CDH3 CDH6 CDK5R1 CDK7 CDX2 CDX4 CEBPB CEBPD CENPF CFB CFLAR CGA CHMP2B CHST2 CHST7 CITED2 CLDN10 CLDN3 CLDN4 CLDN6 CLDN7 CMPK1 CNIH4 CNR1 CNTNAP2 COA1 COBLL1 COL11A1 COL4A6 COL5A1 COL9A3 COQ2 COXFA4L2 CPB2 CPS1 CREG1 CRH CRIP2 CSH1 CSH2 CSRNP3 CSRP3 CST1 CTH CTNND2 CTSK CTSV CUX2 CXCL12 CXCL14 CYB5A CYP1B1 CYP26A1 CYP26B1 CYP3A7 DACH1 DARS1 DCPH1 DCX DDX17 DDX3Y DERA DES DIAPH2 DIRAS2 DKK2 DLAT DLK1 DLX2 DMD DMXL2 DNAJC12 DNAJC6 DNM1 DNMT3B DOCK9 DOK4 DPPA4 DPYSL4 DSC2 DSG2 DSP DUSP9 DZIP1 EBF2 EDN3 EDNRA EDNRB EFNA1 EGLN1 EGR1 EIF1AX EIF1AY EIF4E ELAVL2 ELAVL4 ELK3 ELOVL6 EMX2 ENC1 EOGT EPAS1 EPB42 EPCAM EPHA3 EPS8 ERG ESRP1 EZR F11R F2 F2RL1 FABP1 FABP5 FAM162A FAM216A FAP FAT4 FGF17 FLI1 FLRT2 FOLR1 FOS FOSB FOSL2 FOXD1 FOXF1 FOXG1 FRAT2 FRMD4A FST FUT8 FZD5 FZD6 G0S2 GABRP GAD1 GADD45B GALNT12 GAP43 GAS2 GASK1B GATA3 GATA6 GCA GCH1 GCNT1 GCNT2 GGA2 GINS4 GMFB GNAS GNG3 GNL3L GPM6A GPR20 GPR37 GPRC5C GPX7 GREM1 GRHL2 GRIA2 GSTM3 GUCA1A GYG2 GYPA GYPB H1-1 H2AC6 H2BC21 HAND1 HAPLN1 HAS2 HERC5 HESX1 HEXIM1 HGF HHEX HILPDA HK2 HOPX HOXA1 HOXA10 HOXA5 HOXA6 HOXB9 HOXC10 HOXD1 HOXD10 HOXD3 HRG HS3ST1 HSPA1A HSPB7 HTATIP2 ID4 IER5 IFI16 IFITM1 IGFBP1 IGFBP5 IGFBP6 IGFBP7 IL11RA IL6ST INA INSIG2 INSM1 IQGAP1 ISL1 ITGA4 ITIH1 ITIH2 ITPR1 JAK1 JAM2 JUN KBTBD11 KCNK12 KCNS3 KCTD12 KDM5D KDM6A KDR KIF18A KIF5C KLHDC8A KLHL41 KMT5B KRT18 KRT19 KRT23 KRT7 KRT8 KYNU L1CAM L1TD1 LAMA2 LAMA4 LAMP2 LARP4 LEF1 LEFTY2 LEPR LGALS3 LGALS8 LGR4 LHX2 LIMCH1 LIN28A LIPC LIPG LOX LPAR1 LPAR6 LPGAT1 LRRC17 LRRN3 LSM5 LSR LY6E LY6G6D LYN LYPD1 LYSET MAB21L1 MAB21L2 MACF1 MACROH2A1 MAFF MAGI2 MAP1B MAP3K9 MAP7 MAPT MBD2 MBNL1 MBNL3 MCOLN3 MECOM MEGF9 MEOX2 MFHAS1 MICA MKRN1 MLLT3 MME MMRN1 MOXD1 MPPED2 MPZL1 MRC1 MREG MRS2 MTCL1 MTDH MTHFD2 MTUS1 MXRA5 MYCBP MYF5 MYF6 MYH3 MYL1 MYL11 MYL2 MYLK3 MYO6 MYOF MYOZ2 N4BP2L2 NAA15 NAALAD2 NAMPT NAV2 NAV3 NBEA NCALD NDRG1 NEB NEBL NECTIN3 NEFL NEFM NEUROD1 NFIB NHERF1 NHLH1 NHLH2 NID2 NKX2-2 NMU NOVA1 NPPA NPR3 NPY NPY1R NQO2 NR2F1 NR2F2 NR3C1 NRIP1 NRN1 NRXN3 NSG2 NTRK2 OLFML3 OLIG2 ORM1 OSBPL10 OVOL2 OXR1 P4HA1 P4HA2 PAMR1 PAWR PAX6 PCDH7 PCDH9 PCDHGA3 PCDHGC3 PCP4 PCSK5 PCYOX1 PCYT1B PDE10A PDGFA PDGFC PDK1 PDLIM1 PDLIM2 PDLIM3 PDLIM5 PDZK1 PEG3 PERP PF4 PFKFB3 PFKP PGK1 PHLPP1 PHOX2B PIBF1 PIK3CB PIK3R3 PITX2 PKP2 PLAT PLCB1 PLOD2 PLP1 PLPP2 PLPPR1 PMEL PMEPA1 PMP22 PNMA2 PNP PODXL POLI POU3F2 POU4F1 POU5F1B PPBP PPFIBP1 PPL PPM1H PPP1R3C PRL PROM1 PRRX1 PRSS23 PRSS8 PSPH PTPRG PTPRN2 PTX3 RAB11FIP1 RAB22A RAB25 RAB38 RAB3B RAB9A RALA RARRES2 RBM25 RBM47 RBPMS REEP1 RELN RGCC RGS10 RGS13 RGS4 RGS5 RIPPLY3 RPP25 RPS6KA2 RRAD RRAGD RRAS2 RTN1 RUBCNL RUFY3 RUNX1T1 S100A10 S100P SALL1 SAT1 SAXO6 SCN3A SCNN1A SCRG1 SCUBE2 SDC1 SDC4 SEC24D SEMA6A SERINC5 SERPINA1 SERPINA5 SERPINA6 SERPINB9 SERPINE2 SERPINF2 SETBP1 SFRP1 SGCD SHANK2 SHOX2 SHTN1 SIX2 SKAP2 SLC16A1 SLC16A3 SLC1A1 SLC25A12 SLC2A1 SLC2A3 SLC30A10 SLC30A5 SLC35D1 SLC35F2 SLC39A4 SLC39A8 SLC4A1 SLC7A11 SLC7A8 SLN SMAGP SMARCD3 SMC3 SNAP25 SNAPC1 SNCAIP SOBP SOCS2 SORBS2 SORL1 SOX10 SOX11 SOX15 SOX17 SOX9 SPAG4 SPAG9 SPARCL1 SPINK1 SPINT1 SPINT2 SPOCK1 SPTA1 SRGAP3 SRGN SRRM2 SRSF11 SST ST18 ST3GAL6 STC1 STC2 STEAP1 STK39 STMN2 STMN4 STOM STX3 SULF1 SULT1E1 SWAP70 SYNPO SYT11 TAGLN TAGLN3 TBC1D9 TBL1X TBXT TCIM TFAM TFAP2B TFAP2C TFPI TFPI2 TGFBR3 TGIF1 THBD THSD7A TIMP3 TJP2 TM4SF4 TMED7 TMEM135 TMEM204 TMEM255A TMEM45A TNC TNFAIP3 TNFRSF21 TNMD TNNC2 TNS1 TOB1 TOM1L1 TOX TPD52 TPP1 TPST2 TRAK2 TRANK1 TRIL TRIM2 TRPS1 TTC3 TTYH1 TWIST1 TYRO3 UNG UPP1 USP34 UST VAMP8 VANGL1 VASH1 VCAM1 VEGFA VEGFD VRTN VTCN1 VWA5A WDR47 WIF1 WNT4 WNT5B WT1 WWP1 XK ZBTB20 ZC3HAV1 ZEB1 ZFHX3 ZFHX4 ZIC1 ZKSCAN1 ZMYM6 ZNF217 ZNF652 ZNF711 ZNF91
